Source: Rummagene, which extracts columns of genes from supplementary tables. Genes are given as human symbols even where the study used another organism, and not in the table's order.

Genes (379): TP63, NQO1, PKN1, MPHOSPH8, CYP2D6, CISD1, ADORA1, SLPI, POR, PRKAB2, GSTM1, SPP1, STK16, HPGD, BAX, SIAE, PLAU, CES2, PIK3CA, CCNB1, TOP2A, NR1I2, CD40LG, EGF, SHBG, NR3C2, VCAM1, ALDH1A1, DIO1, PIK3CG, MCL1, MMP9, ALK, MAPK1, PPARD, SQLE, HMGCR, CSNK2B, FUT4, CA13, CHRM2, CXCR1, PLAT, MYLK, FDFT1, PTGER1, SLC6A3, NFKB1, PTGER3, CXCL11, RB1, CLDN4, CSNK2A2, CA4, PTPRS, DPP4, SELE, SCN5A, PGD, BCL2L1, PIK3R1, CA5A, GRIA2, PTGS2, CCNB2, ERBB3, ACP3, APP, F7, PRKAB1, CYP1B1, SERPINE1, OPRK1, INSR, NOS2, CTSD, TNKS, PREP, CDK5R1, KDR, PCOLCE, GSK3A, GRK6, CCL2, ESR1, IGF1R, GSK3B, SOD1, CA6, EPHX2, ODC1, SLC2A2, MMP3, MMP13, HSP90AB1, NR1I3, ADAM17, PRSS1, CASP9, PRKCA, DCAF5, GPR151, FLT3, CA7, TERT, PTGER2, ESRRA, CA14, PTK2, OLR1, NEK6, FEN1, NPC1L1, GLRA1, RASA1, MMP12, SLC2A4, FGFR1, PYGL, BIRC5, PSMD3, HMOX1, MAPT, CLK1, IFNG, TNF, CA9, MAPK8, ATAD5, CYP2C9, NOS3, DUOX2, MPO, RPS6KA3, ADRA2C, CA2, NFKB2, AHR, AKR1C4, CXCL2, HSD17B2, GALK1, UGT2B7, IL1B, IL1A, CDK1, BCL2, GLO1, TNKS2, PRKCB, DNMT1, CYP3A4, F3, DRD4, SLC2A1, GPR35, CCNA2, NR3C1, IL6, TNFSF15, BCHE, DAPK1, DYRK1A, IL2, ADRA2A, CYP19A1, TBXAS1, SYK, POLB, TOP1, PTPN1, TDP1, MMP1, ALOX15B, TP53, CDC25A, ADRA1A, CYP1A1, RAF1, CHUK, YWHAB, GABRA1, GSTP1, CHEK2, DRD1, PRSS2, HSD11B2, NEK2, NQO2, G6PD, POLH, VDR, PRKAG2, PRKAA2, ADORA2A, CRP, NR1H2, HSPB1, AKR1C1, ELAVL1, ADRB2, HIF1A, CAMK2B, ICAM1, PLG, SLC22A12, AKR1C2, AURKB, SERPINA6, CA3, HSF1, PON1, PTPN6, OPRD1, AK1, PLA2G1B, AKR1C3, CCNB3, MMP2, HSD11B1, ADRB1, CA5B, SULT1E1, E2F1, PGR, BACE1, PPARA, KDM4E, ABCG2, PTGS1, F2, ADRA1B, ALOX5, CD38, RELA, PARP1, CDK2, ARG1, TTR, KLK1, FUT7, TYR, AHSA1, BLM, HAS2, NCOA2, AKR1B10, HSD17B1, ADORA3, LTA4H, CAV1, NCOA1, PDE5A, ABCC4, IKBKB, AR, SLC6A2, ST3GAL3, HK2, PPARG, HDAC9, ELK1, RORC, SLC6A4, THBD, CXCL8, SRC, SORD, EGFR, AMY1A, IRF1, RORA, CYP1A2, VEGFA, KLK2, MET, CA12, GCK, CTDSP1, ADH1C, APEX1, DIRAS1, SIGMAR1, KCNH2, AKR1B1, MAP3K5, FOS, ABCC1, CHRM3, CYP17A1, AVPR2, NR1H3, EZH2, SI, CTRB1, PGF, IGF2, RUNX1T1, ERBB2, MYC, CYP2C8, CXCL10, NFE2L2, SREBF2, CA1, MAOB, CDKN1A, GSTM2, CSNK1G2, COL1A1, ALOX15, CSNK2A1, ADAM10, AXL, PFKFB3, CYP51A1, CALM1, CCR4, HSP90AA1, CDK6, CYP2C19, ACHE, RNASEH1, NMUR2, GLI3, ABCB1, COL3A1, PPP3CA, KDM1A, NOX4, XDH, MAPK14, CFTR, AKR1A1, SMAD2, IL10, ALOX12, CASP8, YES1, KIT, CDK5, AIFM1, NCF1, PIM2, PTGES, AKT1, MAOA, EIF6, MPG, CDC25B, PLK1, AMY1B, RACGAP1, POLK, PYGM, CASP3, RXRA, ESR2, MGAM, PRKAG3, IGFBP3, NUAK1, DHCR7, PRKAA1, GJA1, ACACA, NPEPPS, JUN, CCND1, SMAD3, NFKBIA, E2F2, CHEK1, RASSF1, PRKAG1, STAT1, PIM1, CHRM1, RUNX2
Column: Data_Sheet_1.xlsx-Table_S1-Unnamed_3
Caption: following the standards of human origin. Detailed information of supposed targets is showed in **Supplementary Table 1**  Click here for additional data file

Genes (301): CYP2C19, CXCL8, ALOX12, MPO, HMOX1, TP63, CCND1, CA9, PLAT, YWHAB, RASA1, AKT1, GRIA2, PTGS2, KCNH2, NOS3, SYK, PPARG, PIK3CG, PTGER3, IGF1R, CCR4, CA5B, CYP1A1, MPG, AURKB, SMAD2, DIO1, TDP1, NFKBIA, HIF1A, PGD, DCAF5, ARG1, SMAD3, CSNK2A2, MMP9, TNKS, CA7, HSPB1, IRF1, HPGD, ERBB2, PCOLCE, DPP4, SELE, ABCB1, PRSS1, JUN, THBD, VCAM1, CASP8, ADORA3, ALDH1A1, CSNK2A1, NUAK1, HSP90AA1, PGR, CA12, MCL1, SI, PTPRS, SLPI, CHRM2, BLM, MAPK14, MMP12, IL6, BACE1, CA1, CA4, NCOA1, TERT, ESR1, APEX1, ACHE, CXCL11, EPHX2, MAPK1, PPARA, SERPINE1, PYGL, MMP2, MPHOSPH8, F7, ADORA1, GABRA1, HSP90AB1, PON1, TNKS2, GPR35, CD40LG, PRKCA, POLH, ELK1, PKN1, PARP1, ACP3, CCL2, CYP2C8, PSMD3, CFTR, ABCG2, ADORA2A, PTPN1, NFKB1, RUNX1T1, CLDN4, APP, CYP19A1, NQO1, GJA1, PRSS2, PPARD, PIK3R1, ESRRA, DAPK1, AKR1C1, CA5A, PLK1, GSK3B, SULT1E1, CHRM1, GSK3A, AKR1A1, CALM1, HK2, PYGM, ADRB2, ABCC4, HSD17B1, FOS, CHUK, IGFBP3, MMP13, GSTP1, CA3, TP53, AHSA1, CTDSP1, ADAM17, ALOX15, HSF1, NFE2L2, TNFSF15, AIFM1, CYP2C9, NOX4, CA14, SIAE, NPEPPS, NCF1, MAOB, HSD17B2, MYC, CDK5, CCNA2, NEK6, CAV1, HDAC9, SORD, BAX, CA6, MGAM, PLA2G1B, NR3C1, CSNK2B, CDK2, BIRC5, SLC2A2, GLO1, CASP3, PREP, CHEK1, GRK6, DUOX2, CYP1A2, POR, CISD1, CAMK2B, PIM2, CDK6, STAT1, IL1A, AK1, NR1I3, ATAD5, RACGAP1, PLG, TTR, ODC1, RUNX2, CYP3A4, PIM1, CD38, PLAU, VEGFA, CYP2D6, CA13, NR1I2, PPP3CA, IL1B, E2F1, SRC, CRP, ACACA, DRD1, PFKFB3, ALOX5, GALK1, RNASEH1, MAPK8, CDKN1A, CYP1B1, RAF1, ADRA1B, CDK12, GCK, GLI3, CASP9, CCNB2, TYR, GSTM2, NEK2, PTGS1, DIRAS1, POLK, CXCR1, PIK3CA, ADAM10, EGF, SPP1, PTK2, COL1A1, F3, FEN1, HAS2, MMP1, RXRA, CHEK2, SLC2A1, F2, STK16, MAP3K5, CSNK1G2, NCOA2, AR, PRKCB, CXCL10, BCL2, AKR1C3, ERBB3, IKBKB, ICAM1, ALOX15B, POLB, AMY1A, SOD1, SLC2A4, E2F2, NOS2, AMY1B, NFKB2, CDK5R1, AKR1B10, IL10, BCHE, RELA, IL2, RASSF1, CTSD, INSR, CCNB1, AKR1C2, AKR1B1, CXCL2, XDH, EGFR, ESR2, OLR1, ABCC1, MYLK, GSTM1, YES1, SCN5A, ELAVL1, SLC22A12, EIF6, COL3A1, BCL2L1, MMP3, KDM4E, TOP1, IGF2, AKR1C4, TOP2A, SLC6A2, AHR, RB1, EZH2, CDK1
Column: Data_Sheet_1.xlsx-Table_S2-Unnamed_1
Caption: following the standards of human origin. Detailed information of supposed targets is showed in **Supplementary Table 1**  Click here for additional data file

Genes (1356): RPL15, ARL2, PRELP, PPP2R5C, ARL4C, MECR, DNAJA4, ZWILCH, POLR2A, FAM149B1, CLIC3, IARS1, GRHPR, RECQL5, FERRY3, NDUFB8, NPR3, SLC7A1, ZNHIT3, PTBP3, FKBP2, TMED10, CFL1, IFITM3, SRD5A2, TIMM44, MYBPH, THADA, RAD51, TMEM51, OR10H3, NOTCH2, SMPX, S100A7, PRMT2, SAMD14, PTPN11, ZFPL1, PIBF1, SF1, MMUT, POLR2M, MCAM, SATB1, EPHA2, TRAT1, MED24, PON1, SNX10, GART, TRAPPC4, HSPA4, PSD3, EIF4E, RLIG1, TRIM39, B3GALT4, STX16, TFAP4, GALNT3, DENND1A, SIGLEC8, STXBP1, MMP19, MCM7, CTXND1, MYL4, JOSD1, HERC5, PIK3IP1, IL22, MAOA, CFAP410, PRSS23, CIAPIN1, CNTN1, BTN2A1, TRMT2A, MAP3K7, CSRP1, RPP21, ZMYND10, SIX3, PGBD5, CCL7, GFM1, PDPR, DAAM2, GPR183, JRK, S1PR5, LDHB, CDC27, NEIL1, CEL, DDC, ZNF500, EIF5, CHCHD3, ZNF177, PIN1, GPR15, DDX50, HBP1, SLC35F5, ACSL6, ZNF91, BRCA1, TBL1X, ARIH2, PDLIM5, KRT85, TRAM1, CPSF1, ZNF692, METTL2B, FYCO1, L1CAM, DMAC2, SRPK2, RYR2, ELAVL2, KLF3, VAC14, SLN, PNPLA4, PPP2R5B, AGGF1, KLK3, GULP1, GBX1, WDR13, XPO6, CBX5, GCC2, CCDC7, RBFOX2, CCR7, PTPRD, ARHGAP4, BRINP1, TRIM45, MINAR1, QTMAN, REEP5, TRIM39-RPP21, ZBTB1, CASP8AP2, C16orf95, MED14, GDE1, USP9X, TET1, FGFR3, ANKRD26, CLPTM1, COBLL1, GRM8, RBM39, LSM7, ZBED5, TFPI, HNRNPUL1, RMND5A, DDX5, MTERF4, OBSL1, FN1, ARHGAP26, ACOX2, NRG2, HIF1A, RPL10A, MTUS2, ACOT8, GATA6, PRKDC, NPBWR2, RHOF, H4C5, SH3TC1, WARS2, SLC45A2, STYK1, CDK19, PSMD2, CAVIN1, ZYX, HOXD9, PTP4A1, TPT1, ROBO3, LTN1, SIRT5, LGALS8, TAF4, CALM1, MEIS1, FKBP1A, DNAJC24, RARA, TBC1D15, ATM, PLIN2, PNPLA2, PPP2R3A, MLC1, CETP, CASQ2, TNFRSF10B, GAS7, INSL6, RAB5A, GJB3, IL18RAP, ORC4, TMEM8B, AP3D1, STK17A, DDIT4, SNRPB, ATF6, ZNF254, UBOX5, RAP1B, PDE4DIP, VRK1, BTN3A1, SPIN2B, SEC61A2, CCDC28A, DBF4B, LDLRAP1, PA2G4, PTPRR, CLEC7A, KIF18A, RNF38, FNBP4, SUZ12, SYPL1, GPR171, CEBPA, HNRNPA3, AGPAT1, ACSM3, ZBTB11, GNE, KHNYN, YIPF6, ARCN1, GIN1, NF2, FCN2, SYNCRIP, MPC2, TNFSF13, WWOX, LBR, ARL6IP5, ATXN3, TRIB3, ADAM22, ZNF117, EXOC5, TNFRSF10C, SMYD5, NPDC1, ARGLU1, FBXL15, ELF1, SHC1, SPECC1L, TCF7, RUNX1, CTNNA1, WDFY3, ZNF222, RELA, TNFRSF25, MRPS30, PACS2, HAPSTR1, CUL5, USP1, NCF4, ZDHHC17, CLN3, EIF4G2, PTK2B, RPL22, GATA3, ZC2HC1C, PIGK, ANP32E, ID3, PRKRIP1, DXO, PAIP1, ACBD3, HOXA9, C1orf50, SCAMP1, RAPGEF2, CHRNA5, FOXL1, TBC1D9, AIF1, ATP8A1, GLYR1, CS, KLHL25, IL2, RAB11B, PIGP, ESR2, GINS4, KLF9, SERBP1, KHDRBS1, NCOA3, ZNF22, TMEM144, BTRC, PIGZ, CDKN2A, RRP1B, PRDM4, PRKAR1B, TMEM168, NBPF26, CAPN2, SMUG1, FLT3LG, IGH, VCAN, G6PC3, H4C16, AAMDC, ERBIN, MAN2A1, NGLY1, H3C8, POLR2K, TAB1, FUT7, ZMYM4, MATN2, DLG1, PVR, FGFR1, DOK3, ANKRD46, C11orf58, PXN, NOP56, SMURF2, TNFAIP6, H4C14, FGF5, KCNJ4, CLPP, ELK1, RCC1L, COG4, H3C7, CDA, HLCS, ITPK1, ATRX, DENND3, RPS13, TRIP6, CUL2, ATF1, TNFSF18, CD44, NOX4, LRP1, FLOT2, NF1, FRY, ADM2, SLC2A3, UNC5C, SASH3, SNTB1, HERC2, AP4E1, PTPN6, CRKL, PCGF3, ITK, ARRB2, TTC4, SOX4, PRR5L, POLR3K, MAF, UBE2G1, APOBR, HLA-E, SMARCA2, UBE2V2, MAP7, USB1, PFN2, CTNND1, ATP8A2, ELK3, TNFSF12-TNFSF13, LZTFL1, CAMSAP2, SLC1A5, S1PR1, FOLR3, MEIS2, PPP1R2, TBX1, COL8A1, HLA-DRB4, KIF2C, BRF2, GIMAP6, SKP2, BCLAF1, MS4A3, FLRT2, ACTB, SPTAN1, TRAF3IP2, PTGER3, ELK4, CACNB1, PTP4A3, LHX1, ITGA2B, VAMP2, MBOAT2, NEFH, PSG11, RANGRF, BCAP29, TTC1, SRSF3, KIF24, SYNDIG1, TLL2, CASP6, RNF39, ITGAV, SLK, JARID2, ALCAM, PTPN4, IL4R, H2AC17, EMX1, EIF3J, CDKL3, MRPS18B, FKBP11, H3C10, ZSCAN12, PLD1, H2BC15, ITGB3, ABCC6, RASGRP1, ALDH4A1, NRXN2, MRE11, SPOCK3, ADAM10, SKA1, EXOC1, CLINT1, GZMB, CPNE1, ARR3, H2BC17, LRRC23, NDUFS7, CLN8, CTRL, PIP, PPP3CC, CELF1, VAMP5, CLEC11A, TSSC4, LRIG1, ALX1, NCAPH, GPSM3, CTSA, HLA-DQB1, H4C3, LILRA6, TTC17, TINF2, TCF25, TMEM231, ABCD2, AKR1C3, DLAT, CDC42, PRELID3B, CHFR, CREB1, ELP4, ALDH3B2, HDHD5, ABLIM1, EPB41L4B, VEGFA, EPPIN-WFDC6, TUBA1C, ZNF287, PTPRC, INKA2, RIMS2, COPZ1, SMAD5, RNF41, SERHL2, CST5, OSMR, PDE4B, PRKACB, TMEM185B, DENND2D, IQCK, SKIC3, PATZ1, SARAF, OGDH, ARHGDIA, NFATC2IP, PTPRF, HSPD1, RXRA, GAR1, SEC31A, EXOSC8, AKIRIN1, RPA3, MBNL1, CACNA1C, MEF2C, EPPK1, UST, CACTIN, CASP8, DCAF8, RTF1, H2AC11, ARNT, ZBTB35, ID4, CHRNA4, DSC2, SYF2, PDLIM7, ATOSB, MAP4, LILRA5, CLSTN3, TNPO1, RBM8A, USP8, DES, PAFAH1B1, KIR2DS1, HSPA9, SERPINB8, TIA1, NBPF11, RNASE4, TXNDC15, PAPOLA, SLC35B1, EXD3, DCAF15, METAP2, WTAP, MYBL1, SCRIB, RHOH, TKTL1, JMJD7-PLA2G4B, PBRM1, DEXI, SYCE1L, RGS12, H2AC8, ZNF83, RABGAP1L, PUM2, H4C15, MEX3C, SLC39A6, HS1BP3, PKNOX2, COPB1, SNW1, ZNF559-ZNF177, PIERCE1, EPS15L1, STK26, PLAU, CFAP74, CBX4, PKM, ISG15, TMEM100, IFIH1, NAA50, UBE3A, SLC67A2, MVB12B, ASB4, CD68, HFE, PIGB, HADHA, ESM1, HCRT, CEP162, NDRG3, MAN2A2, ZC3H7B, IRF4, GP2, CPM, ZFYVE16, TNNI3, PDIA4, SYNGR1, MANF, FOXG1, BAHD1, PARVB, YY1, CEPT1, CCN1, MRPS18C, EHBP1, SH3BP2, STAT4, PDE3A, CA4, HIPK1, BBC3, MAP3K12, DGCR6L, FUBP1, FOXO1, API5, H4C4, PPP1R1A, COL4A6, CHRNE, ELAVL1, FIBP, RNF139, ITGB8, MTF1, RRN3, REXO2, SULT1C2, COX11, RUFY3, H3C3, SYNJ1, MTCP1, CD99, USP14, DVL3, MAP4K5, SART3, PPIL2, EPPIN, CDKN1B, PRF1, RANBP9, IDH3B, FMNL1, CDR2, LAT, OR12D3, ADD3, H2AC15, SLC35E3, TES, STK17B, RUBCN, KXD1, TGM4, CHRM3, SIRT6, EPRS1, RPS6KC1, RNF138, ELOA, ETV6, STAU2, ZAP70, USP34, MINPP1, MBNL2, GSTA1, LPCAT3, UNC45A, SLC4A4, VPS37A, CAND2, ZC3H15, ORC1, H3C1, FOLH1, ABCF2, KPNA6, CALM2, KCNJ9, WASF3, OTUD4, CTSD, EIF3L, G6PC1, TRMT44, PBX3, TNFRSF4, DDX28, CPSF4, ZFP64, CMPK1, POLDIP3, DEGS1, ROM1, AFAP1, FFAR2, SLC44A1, MPZL1, CMC4, YARS2, PPFIA3, CDC40, H3C12, FTL, GEMIN7, LILRB4, MAPK14, TSPAN1, PDHB, AKIP1, PSPH, PTPN21, PHF7, SERINC1, TP53AIP1, WDR41, DEK, SCP2, CHMP7, BMP8A, CKAP2, H4C7, H4C1, CCDC106, CDC7, DNAJB1, L3MBTL1, KLF2, GPRC5B, ABHD8, MORF4L2, TAX1BP1, CAPZA2, POLR2B, CDC25C, COL13A1, PARP12, POP1, TUSC3, YIPF3, TNC, PCNP, KDELR2, GDPD5, GPD2, SLC38A2, SLC35A3, STX2, KRT6A, ANXA4, H3C6, GRM1, TMC6, CCT6A, SV2B, VKORC1, CD300A, HSF1, WIPF1, GTPBP4, RET, HK3, LILRB2, ZNF80, ZNF217, NFX1, SEMA3C, KDELR3, PRP4K, CHD9, RITA1, ASCL1, RPL37A, MTDH, JAKMIP2, CDH11, ERBB4, TNKS, H2AC16, DISC1, YME1L1, WIPF2, PODXL, HNRNPA0, RNF6, STX7, CD74, PURA, CPD, NRP2, SLC38A1, CD6, PREP, SNX5, SRRT, KRT10, CD79A, CKM, MYO18A, PDIA6, ARID4B, RAB11FIP3, MXRA7, PRKD3, CD84, TARP, PITPNM1, CDKAL1, ATG5, NRIP1, GREB1L, ZMYND11, TFB2M, CYLD, C1QBP, GPR157, CD2, PGAP1, SMR3B, RHD, HPN, LGALS9, PLAUR, CDK9, MPHOSPH10, H4C2, NRIP2, ZNF10, UBXN6, PTPA, SIRAL2, HNRNPD, GPR161, RNF19B, BMS1, GNA11, DYRK2, OR7A17, H3C4, PEX16, ZNF518A, ACRV1, PPM1D, DCT, SPO11, TDP1, DNAJA3, SMARCA4, HDLBP, ADCY10, H4C8, ABCE1, PPP1R2C, BLOC1S1, ESYT1, NUP50, PAWR, SLC31A2, DYNC1LI1, PCOLCE, DCK, CEP57, RBM34, CRADD, LIN7C, NKX2-1, PTPRA, RHBDF2, TRAPPC3, LAMA2, RIPOR1, KCNJ13, KLHL9, HCN2, CDK16, G3BP2, PRPF40A, LRRC47, DTX4, PPP1R3A, P3H2, MGAT4C, TMED7, LGALS2, RNASET2, CCNG1, HSPA13, EIF3M, PIR, PHLPP1, TMEM158, CCL16, LMF2, GNL3, PLXNA2, MPHOSPH9, TRAPPC8, RFC3, PTGIS, FAM3A, STAMBPL1, MEP1A, ENPP4, PPIG, CC2D1A, PEX1, PMM1, SEPTIN6, TMX4, GYPC, NDUFB6, EMP1, ALB, TBCCD1, ANGEL2, TBC1D2B, MGLL, HOXA10, NGDN, PRUNE2, NBPF15, MGA, DHPS, RPL23A, MED21, YWHAQ, NBPF1, SCNN1A, CHD1, RBMX, ANKRD6, KRR1, BFSP2, RNF186, IL9R, BBS4, QPRT, SLC2A1, IQGAP2, ARMCX5, CCDC88C, SYNJ2, DCAKD, TTC3, TACC1, CDK5RAP3, IFNAR1, SUPT6H, ATG2B, LIPE, AP4M1, HSD17B2, EDN3, TRPV6, ADD1, MLANA, H4C12, EIF4B, H3C11, PML, BTNL8, TPR, NPC1L1, SMARCA5, ZNF639, CDC6, SMG6, NBPF10, HTR1A, PLEKHG3, PEX11A, CD40, PRR14, SACM1L, STC2, CALM3, PEA15, PDCD5, CYTIP, LAMB3, TGM5, MAGEF1, CLTB, SUCLG1, PKP4, GAS2, NOL7, TRIO, PSMG2, MXRA5, SPIN2A, AP2A2, C1orf216, CCSER2, CDK18, HSP90B1, SULT1A2, PDCL, INTS13, THUMPD2, KLHL3, ZNF268, AGPAT4, ETF1, NT5DC2, TP53I11, GLP1R, TGFBR3, PNRC1, RPS29, CNGB3, LRPPRC, NR0B2, LOC102724250, NBPF19, HLA-DRB3, GPLD1, STAT1, TMED7-TICAM2, PBX2, PRLR, H2AC25, ATMIN, HACD2, ZMIZ2, PTP4A2, TASOR, RIC8B, PLPP3, GRK6, MYZAP, ZNF668, RECK, DYRK1A, RSL1D1, H2AC12, NLRP1, KCNA4, GPR17, AHDC1, NOVA1, NDST2, MS4A4A, NAA40, SLC17A2, MT1M, KANSL2, C22orf31, OAS3, PPP2CB, FYN, ZMYM6, GNL3L, GK2, SLPI, DHX16, BTAF1, SLC25A4, FBXW10B, TBP, LMAN1L, H4C13, NBPF14, LMOD1, SPDEF, GOLGA7, PRKCQ, H2AZ2, EPHB2, UBE2J1, URB2, CCHCR1, LOXL1, ARHGEF9, LMO4, ZNF236, H3C2, TCF7L2, NRF1, POLE3, EVC, PLPBP, RBM22, MAPKBP1, ZNF544, CUTA, FKBP8, HTR1F, DIMT1, H4C11, ADH5, KDM4C, VARS1, CHRNA3, ATXN1, HSPBP1, PRKX, UBA2, PTPRU, FANCC, CADM3, SORD, TBX6, FEV, RNF24, RBL2, H4C6, SLC1A3, PLGLB2, DSTYK, SAFB2, CA14, SAXO6, METTL2A, ZNF3, TNFAIP3, INTS8, PRG3, PPM1B, ZEB2, HSP90AA1, ERP44, MAP3K7CL, ATF6B, TDRKH, STAT5A, FLNB, NFYC, SERP1, UPK3B, OPCML, DUT, RHOQ, KCNJ15, BAG3, MLH3, NCK2, HSPH1, H2AC13, PARP2, HLA-DRB1, SH3YL1, P2RX1, ABCB7, PKIA, DPAGT1, CERS4, MAP3K5, ZC3H11A, RB1CC1, CAPN5, HAUS3, IQGAP1, BDKRB1, HOPX, SET, PRDM10, CA12, PSG3, BCL6, RECQL, TMEM35B, AGTPBP1, SLC38A12, F13B, EGR4, SH3TC2, ATP2C1, TEC, TEP1, SLC13A1, SETSIP, RAB33A, S100A10, HTR4, IPO5, CCNA1, SON, TELO2, SCAF11, ZNF512B, SLC25A38, MTAP, FOXB1, RO60, CACNA1G, GABRA2, IFI27, WBP11, ANKRD11, MTHFD2L, SARDH, NEK1, GRIA1, HHIPL2, TUBA1B, KLC1, BEAN1, LST1, IL27RA, ENOPH1, ZCCHC10, ZDHHC18, DUSP11, BAIAP2, ZNF41, ACP1, OGFR, SLC6A8, SPI1, MYH11, DENND6B, HADH, PPFIA1, MIIP, NUP160, ACAT1, TMEM39B, SUCLG2, BUB1, KRT13, PBX1, GALNT12, MATR3, PLA2G4B, HMGCS1, AK2, GFAP, CDH8, MUC13, HSPB7, RASAL1, HPS4, DHRS2, AVL9, CD3G, SH3BGRL, HMGN1, BCAT2, CBLB, CNOT4, MLPH, SRP72, KIZ, GGA3, TMEM259, GNAI3, HAL, NT5M, SGK1, KNOP1, FAM13B, RETREG1, STXBP2, BZW1, TOP3A, MRPS31, PICALM, ARRB1, ATP2B4, FGA, WDR1, RBBP9, NADK, LILRA2, H2AC7, HDAC5, TM7SF3, RIMBP2, ACACB, RWDD3, GCOM1, CTCF, PAM, ABCA6, SMIM14, DMP1, THAP12, PLAA, KCTD12, DAB2, CERK, RBM10, H2AC14, DSC3, ZNF324, ORC5, NDUFAB1, TNIP1, CACNA1H, SSPN, POLRMT, KCNC3, IQCC, APBA2, IFIT2, GRIA3, GOSR1, HSPA8, PLGLB1, PKN2, ADRA1B, RBM3, H4C9, KIAA0586, TBC1D22A, STARD3, IL6ST, CYB561, MYH14
Column: Data_Sheet_1.xlsx-Table_S3-Unnamed_2
Caption: following the standards of human origin. Detailed information of supposed targets is showed in **Supplementary Table 1**  Click here for additional data file

Genes (176): ESR2, PARK7, CDKN2A, SHBG, PHACTR1, RETN, IRF5, HLA-DQB1, ADH1C, CD14, F2, APOC3, IL17A, CCDC92, DNM2, PPARG, SIRT1, CETP, IL6, PON2, FLT1, MIF, APOE, GALNT2, BMPR2, CCR5, SLC17A4, LIPC, MTR, MME, ECE1, CYBA, ALDH2, PTGS2, HSPB1, GCKR, ZFHX3, LOX, CCL2, KL, CD36, TSPAN8, LPL, APOB, CYP1A1, CST3, VKORC1, AR, PECAM1, ABCG2, HFE, MMP9, GATA4, LEP, SELP, AGTR1, PLAU, SKIC2, BRAP, SLC17A5, PLA2G7, PKD2, TNFRSF11B, ABCB1, IL6R, NCF2, CSK, IL1RN, REN, IRS1, NOS3, ZPR1, GJA1, NKX2-5, OLR1, ANKS1A, HGF, F7, HP, TKT, ADTRP, SCARB1, PON3, AGER, LMNA, TGFB1, PLA2G2A, MIA3, MEF2A, HDAC2, IL18, LIPG, NR1H3, HTRA2, CYP3A4, PLA2G6, MMP2, IL10, TCF7L2, ITGAL, ADIPOQ, MMP1, ATG16L1, TLR4, THBD, CRP, PROM1, CXCL8, LDLR, FADS2, HMOX1, HLA-A, SERPINE1, PROCR, ACE, VWF, ATP2B1, CD40LG, ANGPTL3, LIPA, ADAMTS7, APOA4, CDKN2B, MTHFR, CYP2C9, FLT4, ENPP1, ABCA1, EDN1, ANGPTL4, HNF1A, CXCL12, SMAD1, NOTCH1, GSTT1, HLA-DQA1, BDNF, TCF21, MFN2, IL1B, ICAM1, MMP3, CYP2B6, VEGFA, NFKB1, PDCD1, TNF, FTO, ITGB3, SQSTM1, VDR, GSTM1, SELE, SORT1, ESR1, PINK1, SERPINA5, COL4A2, ABCG5, APOA1, NCF1, PON1, ALOX5, ADAM17, LTA, CX3CR1, MPO, ABL1, SMAD3, EGFR, GDNF, LPA, CYP1A2, ABO, HNF4A, AGT
Column: Data_Sheet_1.xlsx-Table_S4-Unnamed_1
Caption: following the standards of human origin. Detailed information of supposed targets is showed in **Supplementary Table 1**  Click here for additional data file

Genes (44): VEGFA, F2, ABCB1, HSPB1, NFKB1, GSTM1, MMP3, AR, MPO, MMP1, THBD, ADAM17, SELE, CXCL8, GJA1, PTGS2, SERPINE1, IL6, CYP1A2, PLAU, IL10, CYP3A4, ESR1, HMOX1, PPARG, EGFR, IL1B, ICAM1, MMP2, PON1, MMP9, ESR2, CYP2C9, CCL2, ALOX5, ABCG2, CD40LG, OLR1, CRP, NCF1, CYP1A1, F7, SMAD3, NOS3
Column: Data_Sheet_1.xlsx-Table_S5-Unnamed_1
Caption: following the standards of human origin. Detailed information of supposed targets is showed in **Supplementary Table 1**  Click here for additional data file

Genes (12): MMP9, CXCL8, VEGFA, IL10, ESR1, IL6, CCL2, MMP2, CRP, PTGS2, EGFR, SERPINE1
Column: Data_Sheet_1.xlsx-Table_S7-Unnamed_2
Caption: following the standards of human origin. Detailed information of supposed targets is showed in **Supplementary Table 1**  Click here for additional data file

Paper: PMC9243333
